Paper: PMC12605225 (part 2 of 6)
Gene lists read by software from the paper's tables and supplementary files (Rummagene). Names were converted to human gene symbols, whatever the organism studied; row order is not kept.

Column: mmc2.xlsx-Sheet1-Unnamed_39
Genes (608): FGF10, SSH2, MRAS, ADRA2A, TNF, RHOBTB1, NF1, NEDD4L, SYNE2, CFL2, FMN1, SHROOM1, SCN2A, LMOD3, CDC42BPG, SHTN1, EZR, CDC42BPA, MARCKS, INSRR, SPTA1, PLS3, AIF1L, SPTBN4, CALD1, MICAL2, PLEC, NKX2-5, ADPRHL1, STRIP1, SPTAN1, RHOJ, LLGL1, CAPG, RUFY3, MYH2, RHOU, SRF, CORO1B, ARHGAP12, MYBPH, PHACTR2, LIMCH1, EPB41L4A, CORO1A, CFLAR, ALKBH4, PAWR, PLA2G1B, EPB41L3, WAS, TRPM7, MKLN1, KCTD13, SPTB, CALR, KLHL1, TNNT2, DOCK2, CACNA1D, DLG1, GAS2L2, FLNA, TPM2, SPATC1L, FGD4, NUP155, RFLNB, MTSS1, CACNA1C, CAVIN3, PSTPIP1, TNNT1, RND3, MYH6, CAV3, HMCN1, PAFAH1B1, CAPZA1, MYL1, ARHGEF2, MYBPC2, JAK2, SH3KBP1, PHACTR3, DBNL, STARD8, KCNJ2, GHRL, PDLIM4, GAS7, CRK, RHOT2, LMOD2, PPP1R9A, SELE, TYROBP, MYL6B, FNBP1L, CLN3, FGD3, ABI1, DIAPH3, ARHGEF5, ATP2C1, PIP5K1A, LIMA1, TAGLN2, CATIP, KRT8, PARVA, KCNE3, SPTBN5, DMTN, FARP1, SPIRE1, MAGEL2, WIPF3, ITGB1, DBN1, ESPN, CSRP3, KASH5, CAPZA2, ANK2, PRKCI, EPB41L4B, HCLS1, MYO1D, FAM107A, ZYX, ACTG1, RHOV, PARVB, ACTN3, SCN1B, RYR2, FHDC1, KRAS, MARCKSL1, EVL, GAS2L1, TRIM27, ACTR3, NF2, ANXA1, TMSB4Y, ARHGAP26, PROX1, MYO1E, SCN4A, MSRB2, GJC1, RFLNA, DAAM2, ARPC3, TNFAIP1, SCN5A, PFN2, CAP2, NCKAP1, GAS2L3, MYOZ1, NEB, KCNH2, MYH8, ATXN3, SSH3, IKBKB, PHPT1, MYH14, VPS4A, SIPA1L1, TWF1, AQP1, CACNA1G, WDR1, CLDN3, ATP1A1, POTEI, MYO9B, ARHGEF11, GRB2, FGD5, EPS8, HSP90B1, MYO5B, NHERF1, CORO6, NPHS2, TPM4, TMSB4X, IQSEC3, PDPK1, NEBL, POTEE, TAOK2, CAPZA3, CNN3, TRIM32, SCN2B, LMOD1, NPHP4, TJP1, MYL6, AIF1, KCNJ3, FARP2, NOSTRIN, PDXP, ARF6, KIT, TNIK, GSN, GMFG, ZEB2, CYTH2, MSRB1, PRKG1, MEF2A, CD2AP, CACNA2D1, SCN7A, STARD13, CORO1C, GJA1, RAN, SHROOM4, SHC1, RHOG, NEDD9, FAT1, EPB41, SORBS1, PLEK, CTTN, MYO5A, ACTR2, ERMN, MYL11, PALLD, NISCH, ABCC9, VASP, MYH9, SPIRE2, SLC9A1, CORO7, FHL3, TNXB, BAIAP2L1, CAPN3, ACTN4, CORO2B, BAIAP2, FAM171A1, TMOD4, MINK1, ACTL9, RHOH, PRKAR1A, KCNA5, EHD2, NUAK2, RHOF, CAMK2D, VIL1, FLNC, TMOD2, FGF12, SAMD14, LLGL2, LIMK1, PACSIN2, POTEJ, FGF7, TPM3, PDLIM5, SMTN, CARMIL2, CNN2, KCNQ1, RAC1, TESK2, AGAP2, SVIL, PFN1, PACSIN1, ACTN2, DLC1, FMNL1, JMY, PDCD10, FSCN1, RHOB, ABI3, INF2, MYO18B, SCN3A, ALDOA, TLN1, TRPV4, TTC17, KCNN2, SCN1A, RAB13, MYBPC3, MAD2L2, FER, EPB41L2, NPHP1, KCNE1, ARPC5L, ARPC2, IQGAP1, PDLIM2, DTNBP1, SH2B2, FRMD3, LDB3, FHOD3, MYLK3, MYOZ2, ADD1, NCK1, MYH7, NCK2, BRK1, RHOA, NCKAP1L, HIP1, ADD2, PLS1, RHOBTB2, PPARGC1B, TMSB15C, ASB2, ELN, PDGFRB, AKAP11, CACNB2, RAP1GDS1, OOEP, POF1B, USH1C, TWF2, KLHL17, SGCD, RICTOR, COBL, BCAR1, OBSL1, RACGAP1, KANK1, ACTBL2, ARHGEF10L, MYPN, TMSB15B, ABI2, FSCN3, MYH3, SRCIN1, TRIOBP, FMN2, MYO19, ARPC5, MYO1A, TMOD1, PTK7, DNAJB6, RHOD, WASL, RHOT1, ARAP1, RAC3, TPM1, ROCK2, AUTS2, FRMD5, OPHN1, PDGFRA, MYH4, CDC42, ENAH, INPPL1, PDCL3, PREX1, TMSB15A, KHDC3L, FMNL3, ARHGEF10, ARHGAP25, TESK1, IQSEC1, CASQ1, DIAPH1, SHROOM3, RTKN, SMTNL2, SCN9A, SCN11A, ARHGEF17, BCR, MYOM2, PDLIM1, SUN2, TRIP10, BAIAP2L2, AMOTL1, ARHGAP35, ANLN, DIAPH2, ELMO3, MYO7A, NAA80, MNMIP1, TTN, KBTBD13, CGNL1, ROCK1, PDGFA, SPECC1L, LIMK2, KLHL41, PHACTR4, CLRN1, CXCL1, ARHGAP17, ZBED3, RND1, TNNT3, MICAL3, EPB41L1, PDLIM3, RAP2A, ACAP2, PIK3CA, PIP5K1C, LIMD2, MYL2, ITGB5, PSTPIP2, GAS2, EPDR1, OBSCN, EPB41L5, ESPNL, DPYSL3, BIN3, MYO1H, MYO1C, SPECC1, EMP2, TMSB10, FRMD6, MYBPC1, PTK2B, SCN3B, SMTNL1, TBCK, MYO1B, ARHGEF18, MYOM1, KCNE4, ARFIP2, XIRP2, KCNE5, SH3BP1, MYH10, RAC2, FMNL2, CUL3, TAGLN3, MRTFA, VILL, SSH1, PFN3, F11R, ANG, HIP1R, PGM5, WASF3, BCL2, KCNJ8, CCDC88C, CAP1, MYO18A, INPP5K, GHSR, PPP1R9B, TF, MYO6, ARPC1B, CXADR, LCP1, PDLIM7, SCN8A, BRAF, ANTXR1, SRGAP2, BMP10, PKP2, SHROOM2, XIRP1, ITPKA, HDAC6, FGD1, ELMO1, NLRP5, CSRP2, DSTN, MYO7B, SPTBN2, ELMO2, SCIN, EEF2K, KCNE2, S1PR1, CDC42EP2, CAPZB, AMOTL2, AVIL, QKI, PDPN, CSRP1, SYNPO2L, KCNJ5, GMFB, RHOC, IQSEC2, FLII, NOS1AP, FGD6, MYH11, SCN10A, MYOM3, S1PR2, MYL9, WHAMM, MICAL1, CARMIL1, SNTA1, SIX4, TMOD3, ACTC1, FLNB, CCL11, RHOQ, CDC42BPB, WASF2, ACTA1, PHACTR1, WASF1, CFL1, DAAM1, CPNE6, TLE6, SYDE1, ARPC4, GPD1L, AQP2, MYO1G, FSCN2, PDCD6IP, KPTN, ARHGAP6, MICALL2, CLDN19, ANKRD1, WIPF1, AMOT, MYO1F, RND2, BRSK2, FGD2, ACTN1, SPTBN1, CNN1, WASHC1, SRC, FHOD1, BCL6, GDPD2, ACTL8, LOC102723475, FOXJ1, MYO15A, SWAP70, PTPN1, ACTB, MYO5C, SETD3, ARPC1A, KCND3, WASHC5, NRAP, POTEF, ARRB1, SCN4B, SDCBP, PAK1, IQGAP2, WASHC3, IQGAP3, TCAP, ABL1, KRT19, PRICKLE4

Column: mmc2.xlsx-Sheet1-Unnamed_40
Genes (703): IL18, PROK2, FLT3, PHOX2B, SIX2, TFF1, PRKCD, MORF4L1, TGFBR1, PLCL2, MTSS1, ZNF503, EGF, IGF1, MELK, WDR47, TACC3, NR4A3, DLG1, IL17A, SLC2A4, PTPRC, ID2, NOTCH2, PBX1, IFNA10, SHH, ARX, NAA35, HIPK2, RC3H2, EIF2S2, PCM1, EDNRA, IL10, STK11, YAP1, PSEN1, NAA60, KITLG, IFT172, GDF11, KIFAP3, PRDM1, NKX2-6, IGFBP3, IFT20, TBX3, AZI2, CTC1, ARMC5, EML1, NFIA, A4GNT, LARP1, PAK1IP1, RASGRP1, MEGF10, CTPS1, TCIRG1, AXIN2, NKX6-1, CITED2, EBI3, ZEB1, RNF43, IFNA21, TNFRSF4, PELI1, UNCX, IGFBP4, FZD3, ZBTB16, GINS1, OR51E2, MAB21L2, CD151, IL33, CEBPA, AKT1, HSPD1, IDO1, TBX20, TNFSF18, LNX2, RAC2, TSPAN32, ANKRD45, PRRX1, FGF13, EGFR, PRDX1, CR2, NUMB, VEGFD, MED1, CYP7B1, RAG2, DDIT3, IL7R, IFNA14, TAF8, BBS1, KDF1, POU3F3, NKX2-5, TGFA, RARB, NF2, CSF2, NFIB, CDKN1A, BTG2, IRS2, CDC25C, PTH1R, MUS81, TBX5, GAPT, KRT2, INSM1, DMRTA2, NMB, IFT52, BMP2, STAT5B, TNFSF11, POC1B, IL2, CSF1, CUL4A, RAB10, KCNJ8, HES1, TACC2, FGF18, LIMS2, NPPC, BRK1, MAP2K2, FGF8, HOXB4, LEPR, NPR3, FGR, CLDN18, ZNRF3, IL20RB, INCA1, BRAT1, MCM10, OTUD6B, CEBPB, SALL4, SOX10, MAB21L1, PIK3CB, FGF1, FGFR1, LGI4, HGF, ESR1, LZTS2, FLCN, SETMAR, EMX2, ITGB1, PTPN6, IL6, SART3, WNT4, LGR4, FOS, PENK, NOG, KPNA1, BMP7, TREM2, DCHS2, KCNA1, DAGLA, ZFP36L1, ELL3, NDUFS2, NGFR, TMEM14B, KRAS, GJA1, NPR2, WNT3, WDR77, DAGLB, TEAD3, TICAM1, THAP11, TLR4, BMP10, HMX2, GATA2, SELENOK, TGFBR2, SLC26A2, BTG1, BIRC6, ALKBH5, USP28, CALCRL, GLUL, COMP, FRS2, HRAS, PURA, EGR1, RRN3, DOCK8, INTS1, WNT2, ACSL6, MAP4K1, CDON, POU3F2, SIX3, TRNP1, ORC3, RUNX1, BYSL, CD70, CX3CL1, LIPA, LGR5, CEMP1, TRIM71, TIAL1, CSF1R, LRP5, MMP16, RB1, DAZAP1, DRD2, NDEL1, SRC, OTP, DCT, ITPKB, ALDH1A2, POLR3G, FIGNL1, LTK, TP53, TRIM24, IL18RAP, RETNLB, CD3E, NCAPG2, IFNA8, ATF2, USP13, SHB, SOX5, NCSTN, KDR, WNT7B, EPHB1, CARD11, FERMT1, CD109, NDFIP1, PRKCQ, ERCC2, RNASEH2B, TNFSF13B, RERE, RBM10, CKS2, MAPK11, ACVR2A, LMBR1L, OSR1, KAT2A, FBXW8, CD34, NFKBIZ, OCA2, SACK1B, BCL2L2, EPHA2, BABAM1, STC1, FGFBP1, SHOX2, SIDT2, NBN, GNB1, CD28, PTCH1, ALKBH3, CCND3, FGFR2, CER1, RORA, NDST1, CTHRC1, PPP1R8, ADA, CDK3, CEACAM1, PIK3CG, THPO, YJEFN3, BMPR2, HIF1A, PES1, FZD6, SLC11A1, RASSF5, BOP1, MARCKSL1, CHEK1, PHB2, LIG4, GPAM, ERN1, PRDX2, FZD9, KIT, PELO, SMAD1, CD180, CRTAM, ILK, GINS4, CAV2, UBE2L3, NOTCH1, LIF, AR, MECP2, WNT16, COL8A2, DDR2, PDE5A, KANK1, THAP1, TP63, BCL2L1, PDGFRB, FYN, COL8A1, MMP14, SPHK1, RIPK2, GPX1, FZD4, SNAI2, TXNRD1, HOOK3, MEF2C, IFNA6, PDK1, PPP3CB, RHBDF1, NELFB, NUPR1, EYA1, SACK1D, CDK5RAP3, NTN1, TENM4, CORO1A, EAF2, C6orf89, B4GALT1, ST8SIA1, IFNA16, SASH3, IFNA2, WNT11, DDX41, SDCBP2, PDS5B, ARIH2, FGF2, ASCC3, FGF10, SAV1, YTHDF2, HELLS, EREG, VSTM4, ERRFI1, STK3, ASPM, MECOM, CD19, RASGRP4, RIPPLY3, NKX2-8, ACVRL1, MAPK1, IFNA4, ARTN, BRCA2, PRKAR1A, CKS1B, HAND2, C1QL4, CBLB, OGFOD1, IFNA7, TNF, HMOX1, EFNB2, IL2RA, GNG2, IFNB1, ETV6, MYB, FSHB, FOSL2, NDRG4, PALB2, GPC3, SIX1, WNT1, ADGRG1, ATF5, BTN3A1, ATAD5, IFNA5, IL9, ING5, NUMBL, IRF2, IFNK, CCL5, WNT3A, IFT80, DIO3, RASGRF1, WNT7A, YPEL5, BTC, PROX1, APOA1, BAK1, CDC25A, DOCK2, CDK9, PAX6, DOCK7, IL34, ZNF324, NR2E3, ARID2, RARG, STK4, SLC20A1, PLXNB2, LOXL2, KIF14, SKI, DPH1, COL3A1, RPS6KA1, ITGB1BP1, PHF14, FKBP1B, PSMG1, TYR, RAF1, SPHK2, PDGFC, MSX1, ASCL1, IFNE, RUNX2, SFN, CDKN1B, BCL2, YY1AP1, NDC80, CD79A, SPN, ERBB2, HLX, SUGT1, IQGAP3, CLEC12B, YME1L1, HHIP, CTNNB1, FABP7, ECD, BAX, CCND1, SEMA5A, MRPS27, JUNB, SACK1A, MALT1, UCHL1, BTBD10, SCARB1, CEP120, JARID2, ENPEP, ID4, NOX5, HNF1B, STAT3, KMT2A, USPL1, FOXC1, PAFAH1B1, MSN, LILRB1, IGF2BP1, GATA6, NDE1, SH2D2A, PSMB10, FGL1, AREG, CERT1, LEF1, FST, IRF6, CD38, IFT74, KCTD13, BMP4, FOXG1, IFNA1, LBX1, HMGA2, RC3H1, LMNTD1, ABCC9, DLX5, MCM7, NKAP, IFNW1, TGFB2, FOXP3, SMO, TACC1, TNFSF14, PTK2B, ABCB1, FGF7, DCHS1, NES, SDR16C5, NKX3-1, PTGES, PROK1, NF1, DISC1, HOXA3, GATA1, MS4A1, CLEC4G, E2F8, CCN2, CD248, IL15, PDX1, WNT2B, IL23A, MRE11, NDRG2, CCN3, IGFBP5, ITCH, BAD, CDH13, EFNB1, ATOH8, SIX5, FOXE3, VAX1, CD40, GFAP, SCRIB, BGLAP, FGFR3, SBDS, FBXO4, MTA3, RRM1, CTNNA1, HIPK1, FOXC2, CD40LG, AKNA, OVOL2, ACVR1C, SERPINB1, XRCC5, TGFBI, DACH1, TGFBR3, OVOL1, BTK, CD9, BCL6, SFRP2, ACE, BMPR1A, WNT10B, GSTP1, TEK, ELF4, MIOS, CDKN2C, ZEB2, SOX11, DBN1, FGF9, IL7, STAT1, WNT5A, SUZ12, PTGES3, SLAMF1, IL11, DLX3, DMRT1, SCGB1A1, TBX2, RPGRIP1, VEGFC, HPRT1, HPSE2, DIXDC1, TBX1, BMPER, TBCK, TBK1, RACGAP1, IHH, SQSTM1, CAV1, FAP, COPS2, EXT1, GBX2, NODAL, IFT57, MUSTN1, CLU, CUL1, P2RX7, PRKX, IMPDH2, BAP1, SOX9, IL12B, BTRC, PPARD, F2RL1, DIPK2A, ASPH, ESRP2, SLC39A5, FES, OSR2, MKI67, GNAI2, CADM1, LHX5, FGF4, SOX4, GBA1, TWIST1, HEY2, LRRC17, EMP2, GNAT1, STAT6, ABL1, POLDIP2, NEUROD4, CDK1, ANGPTL8, IFNA17, SERPINF1, NR2E1, ZPR1, ODC1, KLK8, PAK5, NDP, MAP2K1, NRARP, ARHGEF2, DSN1, ANGPT4, RBPJ, ERCC1, GLI3, CNTNAP2, GRHL2

Column: mmc2.xlsx-Sheet1-Unnamed_41
Genes (717): FZD9, PTGDR, STK11, WNK4, ZEB2, ITGAM, NLRC3, CLEC7A, SOX13, PRR7, PRKCE, DCLRE1C, SMAD3, TLR4, AQP8, CLCF1, SNX27, BATF3, ACTB, MAFB, HAVCR2, TRAF6, CLNK, P2RY12, IL15, CAMK4, GPS2, NTRK1, RORC, IL2RG, PBX1, STAT6, NKX2-3, PPP3CB, ATG5, RGCC, ERCC1, TSC1, PRMT5, STAT5B, ZBTB7B, ITGB1, DNAJA3, CLU, HPRT1, CXCL10, PTPN2, PF4, NLRP5, RIPK2, AKAP17A, UBASH3B, EXOSC3, SASH3, IL15RA, GRP, GJA1, LAG3, STAT4, P2RY1, LBP, UBD, STK39, CR2, IL4, CADM1, ADAM17, PTGER4, IRF1, VAMP2, ONECUT1, ITGAL, SEMA4A, CTNNB1, DOCK8, SCNN1B, TLR3, AIRE, RABGEF1, TXLNA, DGKQ, LEP, IL17RA, GPR15LG, SAA1, IL40, MEN1, UNG, DNASE1L3, IL12B, IFNA21, TREML2, CXCL6, MRGPRX2, JAK3, ST3GAL1, PPIA, IL11, IFI35, CCR7, ANXA3, KAT7, VAV1, IL18, ULBP2, TMEM98, CPLX2, PDIA3, EDN2, LAT, CYP26B1, RASGRP1, ENTPD7, SLAMF9, FOSL2, ELF4, CD3D, NCR3, HDAC9, PURA, PTPRC, CD84, GPHRB, BATF, DHRS2, KRT2, STAT3, CD247, VCL, CBLB, CD276, LIG4, P2RX4, SCGB1A1, ATM, CDH26, CTPS1, CTSL, FOXN1, FGG, APBB1IP, LILRA2, GCLM, ACTG1, TOLLIP, HAMP, HYAL2, PTPRJ, ADAM9, CXCR2, B2M, MYD88, TESPA1, IL33, ITGB6, AXL, RNF168, CSF1, CCR6, CASP8, RAP2B, EFNB1, KMT2E, PKNOX1, ADGRF5, CD151, DLG1, TNFSF13B, GNA13, IL4R, MS4A1, EBI3, TYRO3, NKAP, IL1B, LFNG, CD9, FOXP3, DGKA, GP6, IL17A, IL10, CORO1A, EMP2, TNF, FCER1G, CCND3, PRF1, LAT2, FGL2, CD83, F2, DTX1, PHB2, CXCR5, CD80, NPR2, CNTF, TUBB1, SRF, WNT4, FLNA, ZBTB1, ZAP70, RAB27A, CD19, BANK1, CCL3, ULBP1, TCIRG1, EOMES, DNASE1, RUNX2, GRN, BCR, FZD5, C5AR1, LEF1, SLC6A4, IFNGR2, PDIA2, BTK, IFNK, GPAM, TLR1, PLCL2, IFNA8, IKZF1, PRKDC, SLC25A5, PDGFRA, HOXA9, PDE5A, ITCH, TNFRSF4, KPNA1, HBB, PTK2B, ADRA2B, PRKCD, STXBP1, RAB29, UNC13D, CD81, CCL21, ALKBH5, RAB44, PSMB10, CRTC3, TP53, DLL4, PEAR1, IL18R1, JAK1, SRC, VAMP8, NCAPH2, SBNO2, GLI3, ITFG2, IFNA2, KMT2A, PELI1, CD79B, MT1G, IMPDH2, PLCG2, HSPD1, TCF7, SLAMF6, MEGF10, RAG1, VAV2, EGR1, GBF1, PTGDS, PLA2G2D, TPD52, SMO, MAPT, BCL2, TYROBP, FNIP1, NDRG1, CD244, CSRP1, BTN3A1, CCL5, FERMT3, THEMIS, MYL9, PIK3CA, VAMP7, BLNK, AKAP12, LIPA, MDM2, SPI1, METAP1, PHF14, SYVN1, TSPAN32, SANBR, FIBP, PIK3R2, CYLD, CD40LG, ILK, LGALS1, SLA2, IFNA4, TBC1D10C, RNF8, SHH, RPL22, NKG7, HLX, CHRNB2, RIPK3, ADORA2B, ADRA2A, NCK1, GNAS, PSMB11, SLC18A2, IRF4, IFNA7, ADA, FADD, CD3G, MEF2C, ATAD5, PPP3CA, ITGB3, ADAMTS13, DGKZ, SCRIB, WAS, C1QA, FBXO7, IFNA17, IKZF3, IL21R, RC3H2, TRPV1, RC3H1, IL7R, ZFP36L2, FGA, DCSTAMP, RAG2, LYL1, TCIM, WNT1, FZD6, SNAP23, CD180, NMI, MSN, ITK, JAK2, PHB1, ACTN1, SLC7A11, SMAD4, F2RL1, CD3E, SLC11A1, MALT1, PIK3CB, CEACAM21, ZBTB46, IFNA1, CX3CR1, VWF, DNAJB9, ADGRG3, APP, SYK, CTSG, PLA2G3, DOCK11, IL18RAP, RHOH, ENPP3, FCER1A, EXOSC6, HRG, TIPE2, MR1, FCGR3A, P2RX1, DOCK10, ERBB2, LCP1, HSPB1, KIR3DS1, AICDA, SCN11A, DGKB, BST2, FCGR2B, ITM2A, PLEK, ULBP3, SLAMF1, CHGA, NAGLU, CBFB, RBX1, TLR2, RASSF5, JAML, PLA2G10, TRAF3IP2, CAMP, PTPN22, SH2D1B, IFNE, CSF2, GBA1, MTOR, EPHB2, S100A12, BRAF, RABL3, SELENOK, LRRC8A, CD44, BATF2, ATP7A, IFNGR1, IL20RB, AZU1, IL9, HDAC5, IL13, LY6D, AIF1, ZBTB7A, CD93, USP44, MILR1, F2R, SOX4, TGFB1, NCOR2, MICB, NDFIP1, ABL1, CHD7, MSH2, LCK, IFNB1, JMJD6, BCL6, IRF8, SHB, PLCB1, IL6R, VAV3, FKBP1A, DGKH, CARD11, FCRL1, ASCL2, CD79A, IL2, TNFSF4, IRF2BP2, PDPN, ZP1, EZH2, LYN, DPP4, NCR1, IL6, CDK6, CD2, GPR183, CLEC4E, GPR18, WNT10B, ITGA4, NBN, ANXA1, ARMC5, MYB, NFIL3, NFAM1, SOCS3, KARS1, CD22, WNT3A, DLL1, PAX5, LCP2, YY1, TMEM229B, CD1D, IL21, F2RL3, NR4A3, FYN, BMPER, FLT3, ASTL, PLSCR1, BAX, WNT7A, SLURP1, FCER2, CHRNA4, GPHRA, VCAM1, MDK, MYH9, DOCK2, PLAT, CD24, FUT7, HDAC4, MFAP3, ITGB8, TUSC2, ZP4, PRDX2, F2RL2, TBX21, LRP1, NOTCH2, TOX, CX3CL1, EPHB1, SELPLG, STOML2, FZD7, ADORA2A, CLIC1, ULK3, P2RX7, PIK3CD, ZFPM1, BLOC1S4, DGKD, SLAMF7, SLC39A6, TREX1, CD74, CCR9, MFNG, BAG6, GAPT, SUCNR1, IFNA6, KDELR1, IFNG, PLCZ1, BAK1, CD86, TLR9, DCAF1, CDH17, CMTM7, RSAD2, PATZ1, NFKB2, KIT, DGKK, CD7, SP3, STXBP3, ITGB2, DDOST, LAX1, PRKCB, SKAP2, PIK3R3, SPACA3, RELB, CUL4A, RBPJ, SWAP70, MAPK14, TNFSF8, BCL11B, PIK3R1, IFNA5, TLN1, S100A13, IDO1, SNCA, EIF2AK4, IL2RA, MYL12A, HELLS, TCF3, JAG2, LY9, TREML1, BCL3, TGFBR2, SH2D2A, PREX1, KCNJ8, HMGB1, POU2AF1, PRG3, IFNA10, CD28, TGFBR1, KLF5, C1GALT1C1, GATA1, PDGFA, RORA, FZD8, ICOSLG, TICAM1, SLAMF8, KLF6, CD1C, CD4, PRDX1, CXCL8, ZFP36L1, DGKI, TNFSF18, HHEX, CBL, FOXP1, ATF2, PSEN1, LEPR, CD8B, SERPINE2, NCSTN, ZP2, CLEC4G, HES1, EGFR, MLH1, ICAM1, DYSF, CD8A, NCK2, CLEC4D, TREM2, DGKG, CD40, FGL1, IGBP1, MICA, MERTK, IL7, NFKBIZ, GATA3, GP1BA, COMP, EP300, LTBR, SLC39A7, MSH6, STXBP2, LILRB1, ITPKB, EXO1, SPN, AZI2, FKBP1B, RHOA, INS, IL23A, CRTAM, TOP2B, PTPN6, HLA-A, CD70, HLA-E, KLRF2, CD38, WBP2NL, BLOC1S3, DGKE, PIK3CG, TNFSF14, FGB, ADRA2C, DCAF12, WDFY4, PRKCQ, KLRK1, KIF13B, IGF1, ADAM10, ZNF3, CD6, IFNA14, LMBR1L, NRARP, AGER, KITLG, TMEM106A, EDN1, CXADR, CLEC4A, IFNW1, CEBPG, IFNA16, ENTPD2, KLRC1, NHEJ1, TLR6, PYCARD, COL3A1, CCL19, GP1BB

Column: mmc2.xlsx-Sheet1-Unnamed_42
Genes (813): CDC20B, DNAI3, DNAAF3, SIK3, TEKT1, RHOA, WDPCP, ENKD1, TACC3, TTK, UVRAG, CLIP4, TUBB3, NUDC, SPEF1, KIF6, KIF12, SPAG6, GAS2L1, KIF3B, DNAL1, MISP, TUBG1, STMN1, SNAPIN, TAOK1, PCM1, KIF18B, MAP1A, TPGS1, NISCH, CFAP157, CFAP45, MAK, DNAAF6, MREG, MAP1S, DNAH1, GTF2B, C2CD3, IFT46, SRGAP2, OBSL1, ODAD1, HYDIN, SPIRE2, NPHP4, EFCAB9, HAP1, TNP1, CATSPER1, KIF13A, TOGARAM2, DYNC1LI1, XRCC2, CCSAP, SMC1A, KASH5, MAP10, CLXN, CCDC120, TUBB2B, SPG7, USP33, RSPH1, CPLANE2, CFAP61, BCCIP, KIZ, RFX3, ACTR3, TUBB4A, STAU2, AGTPBP1, POLDIP2, TUBA1A, DCLK2, RASGRP1, TTLL2, KLC2, MZT1, AUNIP, PURA, INTU, TUBGCP4, CSNK1D, DRC5, MAD2L1, CRIPT, SLC22A16, NDC80, RAB11A, KIF20B, CATSPERE, KAT5, NEK2, CC2D2A, FES, CROCC, PRKCZ, MAPT, AURKB, EML3, INO80, DNAAF8, LCA5L, SPDL1, KIF26A, TBCD, NDEL1, KATNBL1, IFT74, IFT54, STIL, CFAP91, KIFC3, HNRNPU, DYNLT4, KIAA1614, BICDL1, NEFL, WASHC5, TUBGCP2, PRICKLE1, SPAG1, DLG1, UBB, CEP72, KIFAP3, IFT172, APC2, APOB, IFT81, SPIRE1, CFAP47, RPGR, ATRX, DNAH14, PLTP, GADD45A, TEX101, KATNB1, DRC11, DRC9, SLC16A1, ATP1A4, TACC2, ULK4, FYCO1, DLGAP5, GJA1, AP3S2, CDC14A, IFT122, MAPRE3, ABRAXAS1, BBS1, SLIRP, SPG11, FIGNL1, CFAP74, AURKC, DYNLT1, CFAP52, RGS14, CAV3, SYBU, DAW1, PLK4, LIMK2, SLAIN2, ASH1L, GK2, AXIN1, ROPN1L, CCDC63, SOD1, TUBG2, TTLL7, WDR73, TTLL11, CATSPERD, ARHGEF10, NSFL1C, DYNLT2B, PCLAF, CHEK2, MARK4, CFAP43, PIERCE2, CDK5, DYNC1I1, NUSAP1, CUL7, KIF25, FSIP2, PEX14, TRDN, ADCY3, RHO, KIF3C, KIF13B, NCKAP5L, TUBA3C, TPX2, MAP7D1, CEP192, TPPP, MEIG1, PTPA, KLC1, PRSS55, TTC21A, NUMA1, CATSPER2, ATXN3, ARL8B, LRRC61, IFT57, SLC9B2, UBXN2B, LLGL1, DNAH12, WRAP73, LMNA, DNAH3, TTC12, ACTR2, CNTROB, IFT43, NETO1, MLH1, DYNLL2, TTLL4, E2F4, CCDC61, NDE1, DYNC2I1, MAP2, CILK1, RACGAP1, KATNA1, CFAP44, OPA1, MAPK8IP3, CLASP2, SPAST, FAM110A, ROPN1, CABS1, CCDC187, RAB6A, CCDC42, ODAD2, RNF19A, STMN3, NAV1, FOXJ1, UBE2B, ROCK2, NCKAP5, SBDS, TNKS, NEK10, CEP152, CEP43, RSPH9, CFL1, CEP131, MAP9, PPP2R3C, PKD2, SPEM3, BBS4, CFAP97D1, ANKFN1, SYNE2, MAP3K11, CDC42, SMCP, DYNLRB1, AP3B1, CDK5RAP2, PIN1, AQP4, KIF1C, DNAI2, SPATA17, LZTFL1, ATAT1, NINL, BORCS8, CHORDC1, FGF10, HDAC6, BLOC1S5, MAP6, CHD3, CATSPERT, SLAIN1, LLGL2, LSM14A, ATP2B4, KIF15, STMN2, GPSM2, UXT, CEP120, GAS2L2, LRGUK, UCHL1, FBXO5, RCC1, DYNC1I2, CFAP73, BAG3, ARMC2, CCDC39, EML4, SPRY1, TTC29, SSX2IP, FSD1, FUZ, KIFC1, PLK1, KIF27, MTCL1, MARK1, BICD2, ABRAXAS2, VDAC3, KIF5A, IFT80, CDC20, MGARP, HAUS2, CEP250, SPMIP10, GOLGA2, CIB1, CAPN6, ODAD4, CCDC57, SPATA7, KATNAL2, TLE6, HAUS8, CCSER2, DNAI1, CNTLN, KIF21A, CCDC88C, WDR19, RAN, AP3M1, KLC3, TBCB, BMERB1, RPS3, CFAP251, ING2, SDCCAG8, DNAAF11, ZBED3, COPG1, AKAP9, CCDC8, CETN1, RP1L1, NEURL1, BRCA1, GCC2, MAP7, HAUS6, ARMC12, MAPRE1, APP, TTLL1, TMF1, SPEM1, DNAJB13, IFT27, TTLL8, NUP62, CDK1, SLC22A14, SEPTIN1, BLOC1S4, DYNC2LI1, HOOK2, NHERF1, PEX13, DDB1, DISC1, CDC14C, HOOK1, SSNA1, ARHGAP21, TTBK2, NIN, RAB27B, PLK2, PRM3, KIF2A, INSC, SASS6, DNAH11, PEX1, BLOC1S6, DYNC2H1, CATSPERZ, KIF5C, AP3M2, CFAP65, SEPTIN4, CALY, DNAAF19, TUBB, TUBA4B, PDE4DIP, CFAP221, FMN2, KIF24, DYNLL1, SPRY2, GPSM1, PPP2R1A, INCENP, CEP126, CEP63, FBXW11, KIF23, TPPP2, RABGEF1, CCDC66, AKAP4, IFT22, TBCE, DNAH9, SLK, ZMYND10, DIAPH3, KIF2B, MID1, BRSK1, CENPA, HSBP1, BIRC5, ODAD3, DNAI4, ADCY10, KATNIP, DNAH8, PARD3, CSAG1, CKAP5, KIF14, DNAAF5, HTT, DNAH7, NEK7, CEP128, RSPH6A, CFAP100, DYNC1H1, SGO1, TUBB8, KIF2C, CFAP206, DNALI1, KXD1, LZTS2, RTTN, PKHD1, HAUS1, SUN2, SUGT1, EML2, RBM14, KIFBP, GAPDH, CETN3, TUBB1, SPAG5, SON, RHOT2, DTNBP1, PTEN, BCL2L10, FLOT2, TUBA3E, MYH9, CEP19, CLIP2, CELF3, NME8, ODF2, TEKT5, STARD9, BBS12, CCDC88A, SLC9B1, DNAAF10, TRPV4, TMEM108, FER, TUBB8B, CGN, DNAH17, BRSK2, BLOC1S3, CEP295, FIGN, CEP135, CAMSAP1, CCNB1, TBCEL, MCPH1, SAPCD2, TUBA1B, PIERCE1, IFT56, COPG2, KIF5B, CCP110, TTLL13, SETD2, TEKT4, PARD3B, DPCD, POC1B, KIF20A, IQUB, DCTN6, CHP1, CPAP, CFAP70, TMEM201, STMN4, CATSPER3, CFAP58, TRIM54, SMC3, TUBA3D, CEP350, ARL8A, MCIDAS, AP3B2, KIFC2, ZPR1, PGK2, PAX6, RAB1A, KIF1A, DNAAF4, SPAG17, NUF2, STK36, VBP1, CEP20, GAS2L3, FIGNL2, BBS2, RP1, CRYAB, ASPM, KLC4, NCOR1, BORCS7, MNS1, PPP1R12A, DNAAF2, TRIM46, BICDL2, LDHC, DOCK7, TTL, IFT70A, TRIM36, VCP, TPPP3, CCDC88B, SPC25, TRAK1, DCX, SAC3D1, KIF1B, GTSE1, CATSPER4, DRC1, NTMT1, DLG2, HAUS4, KIF21B, QRICH2, WDR35, MAP1B, BORCS5, TUBE1, SORD, DYNLT5, GARIN2, PLA2G3, TOGARAM1, NPHP3, NEFH, JHY, STAG2, CEP85, DNAH2, DCTN3, DCTN2, ARMCX3, DYNC2I2, CCDC69, CCDC68, NPM1, DNAL4, DZIP1, MAPRE2, TRAK2, DNAH5, AAAS, LRPPRC, DEUP1, EFHC1, SS18, DYNC1LI2, KPNB1, MAP7D2, GAPDHS, KNSTRN, KIF17, TTLL9, KIF19, STAU1, HIF1A, TSSK4, CYB5D1, TUBGCP5, CLIP3, CENPE, ITGB1, TUBA8, IFT140, PIBF1, WDR62, PARD6A, SPEF2, INTS13, KIF26B, HDGFL3, HEPACAM2, SPICE1, EZR, VPS13A, TUBA1C, CETN2, CDK5R1, BICD1, TXNDC9, TEKT3, CCDC78, SLC9C1, IFT20, WDR47, DYNLRB2, SPACA9, TUBD1, DCTN1, DNHD1, TUB, ZNF207, NEDD1, KIF7, HDAC3, CCDC102B, CTNNB1, CLN3, HAUS5, KIAA0753, PSRC1, GABARAP, PARD6B, CDCA8, IFT25, WEE1, LCA5, AURKA, KIF22, CENPH, LRRC43, RAB21, TTLL6, TUBB2A, RMDN1, PHLDB2, ACTR10, ESPL1, RANBP9, STAG1, HSPB1, DYNLT3, MAP6D1, CELSR2, IFT88, HOATZ, CAMSAP2, KIF9, IFT38, PLK3, TACC1, TMEM232, CCDC38, APBA1, SUN1, KTN1, DNAH6, SPAG16, PFN4, TERF2, CLASP1, TUBA4A, CEP68, DRC2, CAMSAP3, KIF11, RSPH4A, CCDC40, DRC7, RHOT1, OOEP, INPP5B, BLOC1S2, MOS, MARK2, STMND1, TUBB4B, DNAAF1, CCDC170, ROPN1B, TTLL3, CDK2, TEKT2, SPA17, DNAJA1, KIF16B, CDC14B, CLIP1, MAP7D3, CFAP46, DRC11L, CEP44, DYNLT2, TTC21B, AP3D1, CCNB2, TUBGCP3, FLNA, SRGAP2C, DAG1, MAP4, ZW10, ARL2, ARL3, HAUS7, KATNAL1, RABL2B, DNAH10, CFAP69, PAFAH1B1, DST, KIF4B, ATXN7, NEK6, MYBL2, CABYR, TUBAL3, DDX4, KIF3A, CFAP54, KIF18A, TUBB6, PCNT, PRC1, ENKUR, BORCS6, HAUS3, KIF4A, DVL1, CFAP53, IFT52, PARD6G, DCAF13, HOOK3, IFT70B, CCDC13, FGF13, TBC1D21, AGBL4, NME5, TTLL5, OFD1, CDR2L, AP3S1, EML1, DRC4, BRCA2, CUL9, TUBGCP6, BLOC1S1, NLRP5

Column: mmc2.xlsx-Sheet1-Unnamed_43
Genes (868): CCNC, TUBGCP5, RPL10L, SBDS, KASH5, DYNLT1, CCNE1, PTTG1, ATM, SYF2, LLGL2, NCAPG, CKAP5, NUDC, VRK1, NEK2, KIF2B, SNX33, CALM3, RBBP8, NDE1, CHMP6, SEPTIN11, CEP85, ESCO1, MNAT1, FANCA, HAUS3, MUC1, FIGNL1, PSMG2, EIF4EBP1, RAD51, ECT2, EXOC1, SHCBP1L, CNTROB, MND1, NBN, MBTPS2, CCNF, TLK1, NPR2, SIRT2, XPC, FOXJ2, PLK4, NCAPD2, RHOU, NTMT1, ESCO2, FBXO31, WEE1, MCM4, INO80, PARD6A, UXT, ODF2, YTHDC2, TAOK2, TRIM39, CENPO, SEPTIN1, BUB1B, CDC34, CDC25A, AURKC, DCTN3, WNT10B, C2CD3, ZCWPW1, GADD45A, SKA2, MSH6, TRIM71, MEI1, UBR2, NPPC, EDNRA, UBB, UNC119, M1AP, CENATAC, USP16, SPO11, NES, CTDNEP1, RAD21L1, RAD21, PCNT, UIMC1, ZWILCH, KIFC1, TRAPPC12, BRCA1, NUSAP1, CDC7, ASPM, KATNB1, MARF1, MISP, MIS12, ZFYVE19, RTEL1, CDK6, MYBL1, SPTBN1, EML4, ID4, TPR, USP33, STRADA, GPSM2, LLGL1, EXOC5, RHOB, UBE2B, DIS3L2, TUBGCP4, RPL24, KIFC2, RAD54L, TERB2, MEIOC, NAE1, PRKCB, APP, CENPS, TIMELESS, MYBL2, SUN1, CIAO1, ARL8A, ANAPC2, PRICKLE1, CDC27, ABRAXAS1, UPF1, NDC80, DCTN2, MAPRE3, CDK1, CDC25B, UBE2I, MCM2, MYH10, CDCA2, CENPT, SEPTIN14, ALKBH4, MIS18A, BOD1, SPAST, PRKCA, MAU2, EHMT2, BTBD18, JTB, LPIN1, CSNK1D, TENT4A, RAD54B, KAT5, CENPH, NUF2, CEP126, KIF18B, EML1, SUN2, LATS2, NPAT, PHF8, BCL2L11, CHMP2B, PARD6G, CUL5, SMC1A, BRSK1, TMEM250, CHTF8, BCL2, BECN1, NR3C1, CENPX, CCDC69, HINFP, SPRY1, HFM1, MDM2, BABAM1, TP53, LZTS2, SEPTIN10, POLE, KIF4B, CENPC, PPP2R1A, CHMP2A, ENSA, BRDT, INSC, CALM2, CENPP, CCNB1IP1, PLEC, CETN2, DLG1, TESMIN, TAF1L, VPS4A, CASP2, MITD1, NEK11, NPM1, CEP192, TTC19, OVOL1, CCNB3, WASHC5, SYCE1L, TERB1, ACTR2, SETD2, SYCP2L, SPATA22, WNT4, KLHDC3, TRIM36, CEP120, TDRD12, TUBE1, MSH4, NOX5, KPNB1, SMC5, CUL4A, RNF212, CECR2, SPICE1, LSM14A, ZNF541, FANCD2, REC114, ANKLE2, NCAPG2, TUBB, ANXA11, MCM3, KIAA1614, SLC39A5, KNTC1, TICRR, CRADD, CCDC57, GINS3, CLASP1, BRCC3, CCNO, IHO1, PIDD1, TOP3A, CCNB2, RACGAP1, REEP3, RTKN, NSL1, HAUS8, MSH2, GPSM1, HUS1B, CEP72, TDRD9, POGZ, PTTG2, CPAP, TACC2, SETMAR, PSMC3IP, TOP2A, USH1C, HUS1, SMARCAD1, MRE11, KIF20A, SEPTIN8, AURKA, CENPL, USP29, NFIB, ARPP19, RTTN, STK11, CCNB1, SEPTIN4, TNKS, DDB1, STARD9, SON, BCAT1, RFWD3, MOS, USP26, GEM, USP44, TLK2, BLM, MTCL2, SIRT7, TDRKH, HDAC8, CHMP7, CROCC, SLC16A1, PCNA, RPS3, TIPIN, SACK1D, NCOR1, CHORDC1, SAC3D1, TRIP13, CENPM, CDK4, CCDC42, MAD2L1, FAM110A, SPATA17, PRDM9, REEP4, BRIP1, EXOC8, GOLGA2, SAPCD2, EPS8, WRAP73, CTCF, XRCC2, PLK2, SPRY2, DTL, CDKN1B, CHMP1B, TMOD3, STAG3, UBE2A, GJA1, CENPN, CENPW, CHFR, PRAP1, NCAPH2, HDAC3, SUGT1, PPP6C, CUL3, CHMP1A, CYP27B1, PTEN, ZNF207, CIAO2A, SMC3, EML3, CCNY, CDC14B, CCND2, CHMP3, DDX3X, SLC25A5, WASL, ANKLE1, TLE6, RAD51C, SPC25, PBX1, PMF1, SPC24, AKAP8, MCM6, PSRC1, CYP26B1, CUL4B, MAD1L1, MAP9, MDC1, RRS1, NEK6, ANKRD53, UBXN2B, UBE2L3, MYH9, TEX19, MAP3K20, CEP55, ARL8B, NFIA, KCTD19, SHOC1, DBF4, SNX9, MAPRE1, TPD52L1, SYCP2, ZBED3, SMC1B, FGF8, DAZL, FGF10, HTT, DIAPH3, NIN, ANKRD31, EZH2, KNSTRN, BBS4, ACTR3, PDCD6IP, BRCA2, CDC20, KIF4A, RAB11A, EXOC6B, ESPL1, EXOC6, PDE4DIP, SPDL1, TEX11, CUL1, E2F7, SPDYA, USP9X, SMC2, DMRTC2, RPS27L, TUBGCP6, TOP1, ZPR1, EIF4E, KIF3B, HAUS2, PABIR1, IK, NOP53, EREG, KLHL22, ZSCAN21, FLNA, DLGAP5, SLC25A31, CEP63, PKD2, CCNG2, RAN, MBTPS1, PAX6, ATF2, MRNIP, MUS81, WNT5A, TK1, ZW10, NAA60, CDK5RAP2, BRME1, MAEL, IQGAP2, MAP3K11, RAD50, HOXA13, OFD1, ROCK2, WAPL, KDM8, ZNF503, CENPK, HASPIN, NDEL1, RPL23, CDKN3, MAP10, MZT1, NDC1, TAOK1, AGO4, AKAP8L, DNMT3L, CHMP5, EXOC7, SASS6, NSUN2, ABCB1, EME2, TPX2, CFL1, MLH1, TACC1, CETN1, TACC3, INIP, MEIOB, LATS1, ANAPC1, CEP295, DMRT1, RECQL5, BCCIP, CENPI, CDCA8, AAAS, FIRRM, DDX11, OIP5, SEPTIN9, KIF3A, NUP62, RAD9A, MEIKIN, STAMBP, SYCP1, ERCC2, NABP1, BIRC5, ZFYVE26, CCNG1, CNTD1, MASTL, AURKB, SSX2IP, CATSPERZ, PARD6B, KIF2C, RHOA, GATA6, TOPBP1, ZNF830, DNA2, TBCE, PDS5B, CENPQ, CUL2, KHDRBS1, SPIRE2, REC8, ASZ1, ARF1, HEPACAM2, CHMP4C, RCC1, C9orf78, DMC1, ARL3, ERCC4, HAUS4, E2F3, ANK3, SGO1, FOXO4, RGS14, CCNA1, FBXL15, KIF23, EME1, TTN, ECRG4, TEX15, CSAG1, CCNA2, TEX12, APC, DCAF13, FZR1, PRKDC, CTDP1, SEPTIN5, PLCB1, BARD1, CEP152, CHMP4B, DYNC1H1, CDT1, CCND3, GML, PAFAH1B1, TUBB8, CCNE2, CHEK2, BUB3, MELK, ZWINT, SYCE1, ORC4, TEX14, MEI4, SKA3, EXOC2, PLK3, TUBGCP3, CEP250, GTSE1, SEPTIN2, RASA1, ATAD5, CNTLN, TUBG1, KIF18A, GIGYF2, RNF112, TRIAP1, SMC4, MTA3, KIF25, CCNP, FBXL7, PHB2, EXOC4, SYCE2, ANKFN1, RAD51D, DNM2, RB1, CENPA, CDK5RAP3, CETN3, CENPU, LMNA, CHEK1, RIOK3, ITGB3BP, DCTN6, MMS19, FOXM1, BIN3, RPA2, PTPRC, CCNI, RINT1, PPP3CA, PPM1D, MLH3, MYC, SRPK1, ARL2, CCP110, CDC6, STAG2, HAUS7, LIMK2, NUP43, PML, KIZ, EXOC3, SNX18, TOP3B, ROCK1, TREX1, SEPTIN6, KIF14, DSN1, STK33, PPP2R2D, NUP37, FBXW7, POLA1, PCM1, SGO2, PIM2, DONSON, MED1, HSPA2, HAUS6, PDS5A, ORC1, EDN1, LCMT1, RBM46, IQGAP3, UBE2S, HJURP, MCMBP, RMI1, CKS2, RAD9B, WDR62, NEUROG1, KLHDC8B, ZBTB17, CDK5R1, ITGB1, SMPD3, KIF11, CLSPN, LIF, POLDIP2, GINS1, MSH5, OOEP, EFHC1, NUMA1, CDK3, RPA4, VPS4B, NEK7, CCNI2, TUBGCP2, CDCA5, PPME1, CIAO2B, FBXO5, MAP1S, SKP2, MAPRE2, INTS13, RTF2, EZR, TERF1, PHF13, BEX4, HORMAD2, GPR132, USP37, KMT5A, RNF212B, WEE2, ACVR1B, FES, TUBB1, NDP, TPPP, NIPBL, TOP6BL, BABAM2, FANCM, CIT, CENPE, PINX1, CEP68, CENPF, NABP2, WRN, TRIM75, CDC23, CDC25C, ARHGEF10, BUB1, CKAP2, BTN2A2, STMN1, RAB35, CHD3, PKHD1, GMNN, CAMK2A, C1orf146, VCP, NSFL1C, RAD51B, ENKD1, TTK, IST1, CALM1, SKA1, ROPN1B, KIF22, AUNIP, TAF10, CEP44, RPL26, P3H4, CACUL1, CKS1B, POC1B, KIAA0753, STAG1, CDKN1A, KIF2A, IQGAP1, PHGDH, CCND1, TAOK3, TUBA1A, FEN1, CAPN3, INTS3, WAC, STIL, ABRAXAS2, KNL1, PIBF1, DEUP1, PLK1, CHAMP1, PIAS1, RHOC, ZNF324, HSF2BP, ANLN, ATRX, SPIRE1, CLASP2, MCPH1, MTCL1, CDK14, IER3, NAA50, RAD17, SEH1L, INCENP, PTPA, LIG1, CEP135, SYCP3, HAUS1, MOV10L1, FBXW11, RPS6KB1, NLRP5, SEPTIN3, PKMYT1, PRC1, ING2, NCAPH, FOXN3, HAUS5, TOP2B, CCNJL, TUBG2, CDK2, PPP1R12A, FOXJ3, GTF2B, SEPTIN7, UBE2C, CUL7, SEPTIN12, CDC45, CCDC102B, USP8, DSCC1, GSPT1, HORMAD1, CCDC61, CTNNB1, BAG6, UVRAG, CCNJ, PSMD13, SPAG5, FMN2, SDCCAG8, TAF2, BRSK2, SYCE3, SLX4, DDX4, MAP4, BROX, SDE2, BANF1, PCLAF, WDR6, IFFO1, MAJIN, SETDB2, MAD2L2, DCTN1, RMDN1, CHMP4A, NCAPD3, RAD1
